Paper: PMC9504208
Source: Rummagene, which extracts columns of genes from supplementary tables. Genes are given as human symbols even where the study used another organism, and not in the table's order.

Column: pharmaceutics-14-01938.nxml--Drug_Transporter
Caption: assessed only BCRP showed a change in expression (2.70 ± 0.57-fold, p < 0.005) (**Table 3**)  A summary of changes in drug transporter mRNA expression in HEC-1A cell and VK2/E6E7 cells upon 24 h co-culture with Lactobacillus crispatus or Candida albicansP-GPBCRPMRP1MRP2MRP3MRP4MRP5MRP6MRP7OATP8OATPDOATPEOCT1OCT3CNT3ENT1ENT2
Genes (12): ABCC3, ABCC4, ABCC5, ABCG2, HPRT1, RPLP0, SLC28A3, SLC29A1, SLC29A2, SLCO1B3, SLCO3A1, SLCO4A1

Column: pharmaceutics-14-01938.nxml--Unnamed_0
Genes (11): ABCB1, ABCC3, ABCC4, ABCC5, ABCG2, SLC28A3, SLC29A1, SLC29A2, SLCO1B3, SLCO3A1, SLCO4A1
